Source: Rummagene, which extracts columns of genes from supplementary tables. Genes are given as human symbols even where the study used another organism, and not in the table's order.

Genes (20): PIP CD70 YWHAE VDAC3 RAB10 S100A9 VDAC2 DYNLL1 CSRP2 EGFR PLAU GREM1 PRDX2 PRDX1 PPIB GNAI2 PHB2 COL18A1 COPA PTPRS
Column: v1.xml-Table_1-Unnamed_2

Genes (20): CDKN2A PRPF3 RFC2 ALYREF HRNR TOP2A CHD4 SNRPF RFC1 UTP6 SERBP1 SSRP1 SNRNP70 FLG2 RTCB DSG1 HMGA2 PLEC NOC3L PDCD11
Column: v1.xml-Table_2-Unnamed_2

Paper: PMC3742339
